Gene lists read by software from the paper's tables and supplementary files (Rummagene). Names were converted to human gene symbols, whatever the organism studied; row order is not kept.

Genes (1454): AARSD1, ABHD14B, ABL1, ACAA1, ACAN, ACE2, ACOX1, ACP5, ACP6, ACTA2, ACTN4, ACVRL1, ACY1, ADA, ADA2, ADAM15, ADAM22, ADAM23, ADAM8, ADAMTS13, ADAMTS15, ADAMTS16, ADAMTS8, ADCYAP1R1, ADGRB3, ADGRE2, ADGRE5, ADGRG1, ADGRG2, ADH4, ADM, AFP, AGER, AGR2, AGR3, AGRN, AGRP, AGXT, AHCY, AHSP, AIF1, AIFM1, AK1, AKR1B1, AKR1C4, AKT1S1, AKT3, ALCAM, ALDH1A1, ALDH3A1, ALPP, AMBN, AMBP, AMFR, AMIGO2, AMN, AMY2A, AMY2B, ANG, ANGPT1, ANGPT2, ANGPTL1, ANGPTL2, ANGPTL3, ANGPTL4, ANGPTL7, ANKRD54, ANPEP, ANXA10, ANXA11, ANXA3, ANXA4, ANXA5, AOC1, AOC3, APBB1IP, APEX1, APLP1, APOH, APOM, APP, APRT, AREG, ARG1, ARHGAP1, ARHGAP25, ARHGEF12, ARID4B, ARNT, ARSA, ARSB, ART3, ARTN, ASAH2, ASGR1, ATF2, ATG4A, ATOX1, ATP5IF1, ATP5PO, ATP6AP2, ATP6V1D, ATP6V1F, ATXN10, AXIN1, AXL, AZU1, B4GALT1, B4GAT1, BACH1, BAG3, BAG6, BAIAP2, BAMBI, BANK1, BAX, BCAM, BCAN, BCL2L11, BCR, BGN, BID, BIN2, BIRC2, BLMH, BLVRB, BMP4, BMP6, BOC, BPIFB1, BRK1, BSG, BST1, BST2, BTC, BTN2A1, BTN3A2, C19orf12, C1QA, C1QTNF1, C2, C2CD2L, C4BPB, CA1, CA11, CA12, CA13, CA14, CA2, CA3, CA4, CA5A, CA6, CA9, CALB1, CALB2, CALCA, CALCOCO1, CAMKK1, CANT1, CAPG, CARHSP1, CASP1, CASP10, CASP2, CASP3, CASP8, CBLIF, CBLN4, CC2D1A, CCDC80, CCL11, CCL13, CCL14, CCL15, CCL16, CCL17, CCL18, CCL19, CCL2, CCL20, CCL21, CCL22, CCL23, CCL24, CCL25, CCL26, CCL27, CCL28, CCL3, CCL4, CCL5, CCL7, CCL8, CCN1, CCN2, CCN3, CCN4, CCN5, CCS, CCT5, CD109, CD14, CD160, CD163, CD164, CD177, CD1C, CD200, CD200R1, CD207, CD209, CD22, CD244, CD27, CD274, CD276, CD28, CD2AP, CD300C, CD300E, CD300LF, CD300LG, CD302, CD33, CD34, CD38, CD4, CD40, CD40LG, CD46, CD48, CD5, CD55, CD58, CD59, CD6, CD63, CD69, CD70, CD74, CD79B, CD83, CD84, CD8A, CD93, CD99, CD99L2, CDC27, CDC37, CDCP1, CDH1, CDH15, CDH17, CDH2, CDH3, CDH5, CDH6, CDHR1, CDHR2, CDHR5, CDKN1A, CDKN2D, CDNF, CDON, CDSN, CEACAM1, CEACAM21, CEACAM3, CEACAM5, CEACAM8, CEBPB, CELA3A, CEP164, CEP20, CEP43, CEP85, CERT1, CES1, CES2, CES3, CETN2, CFC1, CGA, CGREF1, CHAC2, CHEK2, CHGB, CHI3L1, CHIT1, CHL1, CHMP1A, CHRDL1, CHRDL2, CIAPIN1, CKAP4, CLC, CLEC10A, CLEC11A, CLEC14A, CLEC1A, CLEC1B, CLEC4A, CLEC4C, CLEC4D, CLEC4G, CLEC5A, CLEC6A, CLEC7A, CLIP2, CLMP, CLPP, CLPS, CLSPN, CLSTN1, CLSTN2, CLTA, CLUL1, CNDP1, CNPY2, CNPY4, CNST, CNTN1, CNTN2, CNTN3, CNTN4, CNTN5, CNTNAP2, COL18A1, COL1A1, COL4A1, COL6A3, COL9A1, COLEC12, COMP, COMT, COPE, CORO1A, COX5B, CPA1, CPA2, CPB1, CPE, CPM, CPPED1, CPVL, CPXM1, CR2, CRACR2A, CRADD, CREG1, CRELD2, CRH, CRHBP, CRHR1, CRIM1, CRIP2, CRIPTO, CRISP2, CRKL, CRLF1, CRNN, CRTAC1, CRTAM, CRX, CSF1, CSF2RA, CSF3, CST3, CST5, CST6, CST7, CSTB, CTF1, CTRB1, CTRC, CTSB, CTSC, CTSD, CTSF, CTSH, CTSL, CTSO, CTSS, CTSV, CTSZ, CX3CL1, CXADR, CXCL1, CXCL10, CXCL11, CXCL12, CXCL13, CXCL14, CXCL16, CXCL17, CXCL3, CXCL5, CXCL6, CXCL8, CXCL9, DAB2, DAG1, DAPP1, DARS1, DBI, DBNL, DCBLD2, DCN, DCTN1, DCTN2, DCTN6, DCTPP1, DCXR, DDAH1, DDC, DDR1, DECR1, DFFA, DGKZ, DIABLO, DKK1, DKK3, DKK4, DKKL1, DLK1, DLL1, DNAJA2, DNAJB1, DNAJB8, DNER, DNMBP, DNPH1, DOK2, DPEP1, DPEP2, DPP10, DPP4, DPP6, DPP7, DPT, DPY30, DRAXIN, DRG2, DSC2, DSG2, DSG3, DSG4, DTX3, DUOX2, DUSP3, EBAG9, ECE1, EDA2R, EDAR, EDIL3, EFEMP1, EFNA1, EFNA4, EGF, EGFL7, EGFR, EGLN1, EIF4B, EIF4EBP1, EIF4G1, EIF5A, ELOA, ENAH, ENG, ENO1, ENO2, ENPP2, ENPP5, ENPP7, ENTPD2, ENTPD5, ENTPD6, EPCAM, EPHA1, EPHA10, EPHA2, EPHB4, EPHB6, EPHX2, EPO, EPS8L2, ERBB2, ERBB3, ERBB4, ERBIN, EREG, ERP44, ESAM, ESM1, EZR, F11R, F2R, F3, F7, F9, FABP1, FABP2, FABP4, FABP5, FABP6, FABP9, FADD, FAM3B, FAM3C, FAP, FAS, FASLG, FBP1, FCAR, FCER2, FCGR2A, FCGR2B, FCGR3B, FCN2, FCRL1, FCRL2, FCRL3, FCRL5, FCRL6, FCRLB, FEN1, FES, FETUB, FGF19, FGF2, FGF21, FGF23, FGF5, FGFBP1, FGFR2, FGR, FHIT, FIS1, FKBP1B, FKBP4, FKBP5, FKBP7, FLI1, FLRT2, FLT1, FLT3, FLT3LG, FLT4, FMNL1, FMR1, FOLR1, FOLR2, FOLR3, FOSB, FOXO1, FOXO3, FRZB, FST, FSTL3, FUCA1, FURIN, FUS, FUT8, FXN, FXYD5, FYB1, GAL, GALNT10, GALNT2, GALNT3, GALNT7, GAS6, GBP2, GBP4, GCG, GCNT1, GDF15, GDF2, GDNF, GFAP, GFER, GFOD2, GFRA1, GFRA2, GFRA3, GGA1, GGH, GGT1, GGT5, GH1, GH2, GHRHR, GHRL, GKN1, GLB1, GLO1, GLOD4, GLRX, GLT8D2, GMPR, GNE, GNLY, GOLM2, GOPC, GP1BA, GP2, GP6, GPA33, GPC1, GPC5, GPKOW, GPNMB, GPR37, GRAP2, GRK5, GRN, GRPEL1, GSAP, GSTA1, GSTA3, GSTP1, GUCA2A, GUSB, GYS1, GZMA, GZMB, GZMH, HAGH, HAO1, HARS1, HAVCR1, HAVCR2, HBEGF, HBQ1, HCLS1, HDGF, HEBP1, HEXIM1, HGF, HGS, HK2, HLA-DRA, HLA-E, HMBS, HMOX1, HMOX2, HNMT, HNRNPK, HPCAL1, HPGDS, HS3ST3B1, HS6ST1, HSD11B1, HSP90B1, HSPA1A, HSPB1, HSPB6, HSPG2, HTRA2, HYAL1, HYOU1, ICA1, ICAM1, ICAM2, ICAM3, ICAM4, ICAM5, ICOSLG, IDI2, IDS, IDUA, IFNG, IFNGR1, IFNGR2, IFNL1, IFNLR1, IGF1R, IGF2R, IGFBP1, IGFBP2, IGFBP3, IGFBP4, IGFBP6, IGFBP7, IGFBPL1, IGSF3, IGSF8, IKBKG, IKZF2, IL10, IL10RA, IL10RB, IL11, IL12B, IL12RB1, IL13, IL13RA1, IL15, IL15RA, IL16, IL17A, IL17C, IL17D, IL17F, IL17RA, IL17RB, IL18, IL18BP, IL18R1, IL18RAP, IL19, IL1A, IL1B, IL1R1, IL1R2, IL1RAP, IL1RN, IL2, IL20, IL20RA, IL22RA1, IL24, IL2RA, IL2RB, IL32, IL33, IL33R, IL34, IL36R, IL3RA, IL4, IL4R, IL5, IL5RA, IL6, IL6R, IL6ST, IL7, IL7R, ILKAP, IMPA1, ING1, INHBC, INPP1, INPPL1, IPCEF1, IQGAP2, IRAG2, IRAK1, IRAK4, ISLR2, ISM1, ITGA11, ITGA5, ITGA6, ITGAM, ITGAV, ITGB1, ITGB1BP1, ITGB1BP2, ITGB2, ITGB5, ITGB6, ITGB7, ITIH3, ITM2A, IVD, JAM2, JCHAIN, JUN, KAZALD1, KCNIP4, KDR, KEL, KIFBP, KIR2DL3, KIR3DL1, KIRREL2, KIT, KITLG, KLB, KLK1, KLK10, KLK11, KLK12, KLK13, KLK14, KLK4, KLK6, KLK8, KLRB1, KLRD1, KRT14, KRT18, KRT19, KRT5, KYAT1, KYNU, L1CAM, LACTB2, LAG3, LAIR1, LAIR2, LAMA4, LAMP2, LAMP3, LAP3, LAT, LAT2, LAYN, LBP, LBR, LCN2, LDLR, LEFTY2, LEP, LEPR, LGALS1, LGALS3, LGALS4, LGALS8, LGALS9, LGMN, LHB, LHPP, LIF, LIFR, LILRA2, LILRA5, LILRB1, LILRB2, LILRB4, LILRB5, LPCAT2, LPL, LPO, LRIG1, LRP1, LRP11, LRPAP1, LRRC25, LRRN1, LSM1, LSP1, LTA, LTA4H, LTBP2, LTBP3, LTBR, LTO1, LXN, LY6D, LY75, LY9, LY96, LYAR, LYN, LYPD1, LYPD3, LYPD8, MAD1L1, MAEA, MAGED1, MANF, MANSC1, MAP2K6, MAP3K5, MAP4K5, MAPK9, MAPT, MARCO, MASP1, MATN2, MATN3, MAVS, MAX, MB, MCAM, MCFD2, MDGA1, MDK, MED18, MEGF10, MEGF9, MEP1B, MEPE, MERTK, MESD, MET, METAP1, METAP1D, METAP2, MFAP3, MFAP5, MFGE8, MGLL, MGMT, MIA, MIF, MILR1, MITD1, MLN, MME, MMP1, MMP10, MMP12, MMP13, MMP3, MMP7, MMP8, MMP9, MNDA, MOG, MPHOSPH8, MPI, MPIG6B, MPO, MRPL46, MSLN, MSMB, MSR1, MSRA, MSTN, MTPN, MUC13, MUC16, MVK, MYO9B, MYOC, MZB1, MZT1, NAAA, NADK, NAMPT, NBL1, NBN, NCAM1, NCAM2, NCAN, NCF2, NCK2, NCLN, NCR1, NCS1, NDRG1, NDUFS6, NECTIN2, NECTIN4, NEFL, NELL1, NELL2, NFASC, NFATC1, NFATC3, NFKBIE, NGF, NID1, NID2, NINJ1, NME3, NMNAT1, NOMO1, NOS1, NOS3, NOTCH1, NOTCH3, NPDC1, NPM1, NPPB, NPPC, NPTN, NPTX1, NPTXR, NPY, NRCAM, NRP1, NRP2, NRTN, NSFL1C, NT5C3A, NT5E, NTF3, NTF4, NTRK2, NTRK3, NUB1, NUCB2, NUDC, NUDT2, NUDT5, NXPH1, OBP2B, ODAM, OGFR, OGN, OLR1, OMD, OMG, OPTC, OSCAR, OSM, OSMR, OXT, P4HB, PADI2, PADI4, PAEP, PAG1, PAK4, PAM, PAMR1, PAPPA, PARK7, PARP1, PBLD, PCDH1, PCDH17, PCOLCE, PCSK9, PDCD1, PDCD1LG2, PDCD5, PDCD6, PDGFA, PDGFB, PDGFC, PDGFRA, PDGFRB, PDLIM7, PDP1, PEAR1, PEBP1, PECAM1, PFDN2, PFKFB2, PGF, PGLYRP1, PHOSPHO1, PI3, PIGR, PIK3AP1, PIK3IP1, PILRA, PILRB, PKLR, PLA2G10, PLA2G15, PLA2G1B, PLA2G2A, PLA2G4A, PLA2G7, PLAT, PLAU, PLAUR, PLIN1, PLIN3, PLPBP, PLTP, PLXDC1, PLXNA4, PLXNB2, PLXNB3, PM20D1, PMVK, PNLIPRP2, PNPT1, PODXL, PODXL2, POLR2F, PON2, PON3, PPCDC, PPIB, PPM1A, PPME1, PPP1R12A, PPP1R2, PPP1R9B, PPP3R1, PPY, PQBP1, PRCP, PRDX1, PRDX3, PRDX5, PRDX6, PREB, PRELP, PRKAB1, PRKAR1A, PRKCQ, PRKRA, PRL, PROC, PROK1, PRSS2, PRSS27, PRSS8, PRTFDC1, PRTG, PRTN3, PSG1, PSIP1, PSMA1, PSMD9, PSME1, PSME2, PSMG3, PSPN, PSRC1, PTEN, PTGDS, PTH1R, PTK7, PTN, PTPN1, PTPN6, PTPRF, PTPRM, PTPRN2, PTPRS, PTS, PTX3, PVALB, PVR, PXN, QDPR, QPCT, RAB37, RAB6A, RAB6B, RABEPK, RABGAP1L, RAD23B, RANGAP1, RARRES1, RARRES2, RASA1, RASSF2, RBKS, RBP2, RBP5, RCOR1, REG1A, REG1B, REG3A, REG4, RELT, REN, RET, RETN, RGMA, RGMB, RGS8, RHOC, RIGI, RILP, RNASE3, RNASET2, RNF41, ROBO1, ROBO2, ROR1, RP2, RRM2, RRM2B, RSPO1, RSPO3, RTBDN, RTN4R, RUVBL1, RWDD1, S100A11, S100A12, S100A16, S100A4, S100P, SAMD9L, SCAMP3, SCARA5, SCARB1, SCARB2, SCARF1, SCARF2, SCG2, SCG3, SCGB1A1, SCGB3A2, SCGN, SCLY, SCP2, SCRN1, SDC1, SDC4, SELE, SELP, SELPLG, SEMA3F, SEMA4C, SEMA4D, SEMA7A, SEPTIN9, SERPINA11, SERPINA12, SERPINA9, SERPINB1, SERPINB5, SERPINB6, SERPINB8, SERPINB9, SERPINE1, SESTD1, SETMAR, SEZ6L, SEZ6L2, SF3B4, SFRP1, SFTPA1, SFTPA2, SFTPD, SH2B3, SH2D1A, SHMT1, SIAE, SIGLEC1, SIGLEC10, SIGLEC15, SIGLEC5, SIGLEC6, SIGLEC7, SIGLEC9, SIRPA, SIRPB1, SIRT2, SIRT5, SIT1, SKAP1, SKAP2, SLAMF1, SLAMF6, SLAMF7, SLAMF8, SLC16A1, SLC27A4, SLC39A14, SLC39A5, SLIT2, SLITRK2, SLITRK6, SMAD1, SMAD5, SMARCA2, SMOC1, SMOC2, SMPD1, SMPDL3A, SNAP23, SNAP29, SNCG, SNX9, SOD1, SOD2, SORCS2, SORD, SORT1, SOST, SPARC, SPARCL1, SPINK1, SPINK4, SPINK5, SPINK6, SPINT1, SPINT2, SPOCK1, SPON1, SPON2, SPP1, SPRY2, SRC, SRP14, SRPK2, SSB, SSC4D, SSC5D, ST3GAL1, ST6GAL1, STAMBP, STAT5B, STC1, STC2, STIP1, STK11, STK24, STK4, STX16, STX4, STX6, STX8, STXBP3, SUGT1, SULT1A1, SULT2A1, SUMF2, SUSD1, SUSD2, TACC3, TACSTD2, TAFA5, TANK, TARBP2, TBC1D17, TBC1D23, TBC1D5, TBCB, TBCC, TBL1X, TCL1A, TCL1B, TCN2, TDRKH, TEK, TFF1, TFF2, TFF3, TFPI, TFPI2, TFRC, TGFA, TGFB1, TGFBI, TGFBR2, TGFBR3, TGM2, THBD, THBS2, THBS4, THOP1, THPO, THY1, TIA1, TIE1, TIGAR, TIMD4, TIMP1, TIMP3, TIMP4, TINAGL1, TJAP1, TLR3, TMPRSS15, TMPRSS5, TMSB10, TNC, TNF, TNFAIP8, TNFRSF10A, TNFRSF10B, TNFRSF10C, TNFRSF11A, TNFRSF11B, TNFRSF12A, TNFRSF13B, TNFRSF13C, TNFRSF14, TNFRSF19, TNFRSF1A, TNFRSF1B, TNFRSF21, TNFRSF4, TNFRSF6B, TNFRSF8, TNFRSF9, TNFSF10, TNFSF11, TNFSF12, TNFSF13, TNFSF13B, TNFSF14, TNNI3, TNR, TNXB, TP53, TP53INP1, TPMT, TPP1, TPPP3, TPSAB1, TPT1, TRAF2, TREM2, TREML2, TRIAP1, TRIM21, TRIM5, TSHB, TSLP, TSPAN1, TST, TXLNA, TXNDC15, TXNDC5, TXNRD1, TYMP, TYRO3, UBAC1, ULBP2, UMOD, USO1, USP8, UXS1, VAMP5, VASH1, VASN, VAT1, VCAM1, VCAN, VEGFA, VEGFC, VEGFD, VIM, VMO1, VNN2, VPS37A, VPS53, VSIG4, VSIR, VSTM1, VSTM2L, VTA1, VTCN1, VWA1, VWC2, VWF, WARS1, WAS, WASF1, WASF3, WFDC12, WFDC2, WFIKKN1, WFIKKN2, WIF1, WNT9A, WWP2, XCL1, XG, XPNPEP2, XRCC4, YES1, YTHDF3, ZBTB16, ZBTB17
Column: 43587_2024_655_MOESM3_ESM.xlsx-Supplementary_Table_1-Unnamed_2

Genes (46): ASGR1, BST2, CCL3, CCL7, CD27, CD274, CD300E, CD74, CDCP1, CHI3L1, CSF1, CST3, CXCL13, CXCL9, GDF15, HAVCR2, HGF, IGFBP4, IL18BP, IL2RA, ITGA11, ITGAV, LAIR1, LAMP3, LGALS9, LILRB4, MDK, MMP12, MSR1, MZB1, NEFL, PGF, PLAUR, PRSS8, ST6GAL1, TIMP1, TNFRSF10A, TNFRSF14, TNFRSF1A, TNFRSF1B, TNFRSF4, TNFRSF9, TNFSF13, VSIG4, WFDC2, ZBTB17
Column: 43587_2024_655_MOESM4_ESM.xlsx-Fig_1b_lower-Protein

Paper: PMC11257969
